Paper: PMC12668206 (part 1 of 3)
Source: Rummagene, which extracts columns of genes from supplementary tables. Genes are given as human symbols even where the study used another organism, and not in the table's order.

Column: NIHMS2125198-supplement-4.docx-4-MPZL2
Genes (7): ALX4 CDC20B GJA1 MSX2 PCSK9 SULT1E1 THBS1

Column: NIHMS2125198-supplement-4.docx-4-EPYC
Genes (7): COL2A1 COLEC12 FOXC1 ID3 PRSS35 RBM47 TWIST1

Column: NIHMS2125198-supplement-4.docx-4-PRRX1
Genes (7): FGFR2 FGFR3 ID1 PGM5 SDC4 TIMP3 TMEM119

Column: NIHMS2125198-supplement-4.docx-4-LUM
Genes (7): ASPN COL1A2 CPED1 HAPLN1 PDGFRB SMAD6 WNT8B

Column: NIHMS2125198-supplement-4.docx-4-FBLN2
Genes (7): AHNAK CAVIN1 COL3A1 ERG LGALS1 MYL9 TTR

Column: NIHMS2125198-supplement-4.docx-4-TBX15
Genes (7): CRYM IFITM1 PDGFRA PMP22 PRDM6 PRRX2 RGCC

Column: NIHMS2125198-supplement-5.xlsx-S7_C_KO_ATAC_seq-Unnamed_3
Genes (1970): A2ML1 AAGAB AASDH AASS ABCA13 ABCA4 ABCC1 ABCC3 ABLIM2 ABTB2 ACHE ACOXL ACP3 ACSBG2 ACSM1 ACSM4 ACTL6A ACTL9 ACTR3 ACTRT1 ACVR1C ADAM12 ADAM28 ADAM29 ADAMTS10 ADAMTS5 ADAMTS8 ADAMTS9 ADAP1 ADCY3 ADCY5 ADCYAP1R1 ADGRB3 ADGRG2 ADGRG4 ADGRL2 ADGRL4 ADHFE1 ADI1 ADORA2B ADRA2A AEBP2 AFF1 AFF2 AGBL4 AGO2 AGPAT4 AGTPBP1 AHNAK2 AHRR AHSP AIFM1 AIG1 AIPL1 AIRIM AJAP1 AK4 AKAP13 AKAP4 AKAP7 AKT3 ALCAM ALDH2 ALDH3A1 ALDH3B2 ALG10B ALK ALKBH3 ALLC ALOX15 ALPL AMDHD1 AMPH AMY1B ANK2 ANK3 ANKDD1A ANKDD1B ANKMY1 ANKRD2 ANKRD30B ANKRD30BL ANKRD40 ANKRD50 ANKRD7 ANKS1A ANKS1B ANKS6 ANO2 ANXA10 ANXA4 ANXA8 AOC1 AP1AR APBB2 APCDD1L APEH APLN APOBEC3A_B APP ARAF ARF4 ARFGEF1 ARHGAP24 ARHGAP25 ARHGAP40 ARHGAP5 ARHGAP6 ARHGEF10 ARHGEF10L ARHGEF16 ARHGEF6 ARHGEF7 ARID5B ARK2N ARL4A ARMC8 ARMCX6 ARPC4 ARRDC2 ARSF ARSI ARX ASB1 ASB2 ASB5 ASB9 ASCC3 ASIC2 ASMT ASTN2 ASXL1 ASXL2 ATAD3B ATF7IP ATOH1 ATP11B ATP11C ATP1A2 ATP6V0A4 ATP9A ATPSCKMT ATRN ATXN1 ATXN10 ATXN7L1 AUTS2 B3GALT1 B3GAT2 B4GALNT1 BAG3 BAIAP2 BAIAP2L1 BANK1 BARX2 BCAR1 BCAR3 BCAT1 BCDIN3D BCL11B BCL2A1 BCL2L14 BCL6 BCOR BCORL1 BEND2 BEND3 BEND4 BEND5 BHLHE23 BHLHE41 BICD1 BIRC3 BLOC1S4 BLTP3B BMERB1 BMI1 BMP1 BMP15 BMP4 BMPER BMPR1A BOLA3 BOLL BORCS5 BPIFB2 BRCA1 BRINP1 BRIP1 BRS3 BTF3L4 BTLA C11orf58 C15orf40 C16orf82 C17orf107 C18orf54 C1D C1GALT1C1L C1QL2 C1QL3 C1QTNF8 C1orf105 C1orf21 C1orf52 C1orf94 C20orf203 C20orf96 C2CD4B C3orf70 C4orf36 C4orf54 C5orf52 C6orf141 C6orf52 C7orf25 C7orf33 C9orf152 CA10 CA12 CAAP1 CABCOCO1 CACNA1I CACNA2D1 CACNA2D3 CADM1 CADM2 CALML5 CAMKK1 CAMTA1 CAPG CAPN13 CAPZA2 CARMIL1 CAST CASZ1 CAT CATSPER2 CAVIN4 CBLB CBLL2 CBS CCAR1 CCDC160 CCDC169 CCDC171 CCDC182 CCDC190 CCDC196 CCDC3 CCDC30 CCDC6 CCDC71L CCDC81 CCDC83 CCDC90B CCKAR CCM2L CCN2 CCNA1 CCNB3 CCNYL1 CCR4 CCSER2 CD163L1 CD177 CD200 CD40LG CD44 CD55 CD69 CD80 CD86 CD99L2 CDAN1 CDC42BPA CDC42BPG CDC42EP1 CDC42EP3 CDC42SE2 CDC45 CDC7 CDH11 CDH18 CDH2 CDH20 CDH26 CDH4 CDH8 CDIN1 CDK13 CDK8 CDKL1 CDKL4 CDKL5 CDRT15 CDRT15L2 CDV3 CDYL CDYL2 CEACAM18 CEACAM6 CEBPD CECR2 CELSR1 CEMIP2 CENPW CEP112 CEP135 CERS2 CFAP100 CFAP126 CFAP251 CFAP418 CFAP47 CFAP95 CFHR4 CFP CHCHD3 CHCHD6 CHD1 CHD6 CHRNA7 CHRNE CHST13 CHST7 CHST9 CHSY1 CHSY3 CIMAP1D CIROZ CITED1 CITED2 CLCN4 CLCN5 CLDN1 CLEC16A CLEC18B CLEC4D CLIC3 CNDP2 CNGA1 CNGA3 CNIH3 CNKSR2 CNN3 CNNM2 CNOT8 CNTN3 CNTN6 CNTNAP2 CNTNAP3 CNTNAP5 COBL COL13A1 COL14A1 COL22A1 COL23A1 COL4A1 COL9A1 COLGALT2 COMTD1 COPG1 COPS8 COPS9 COPZ1 CORO1C CORO2B COX18 COX20 COX6A1 COX8A COX8C COXFA4 CPA2 CPEB3 CPLX2 CPM CPNE8 CR1L CR2 CRACD CRACR2A CREB5 CREBBP CRHR2 CSDC2 CSF3R CSMD1 CSMD3 CSNK2A2IP CSNK2A3 CSPG4 CSPG5 CSTF2T CT47B1 CT55 CTBP2 CTCF CTCFL CTNNA1 CTNNA2 CTNNAL1 CTNNB1 CTU1 CUL2 CUX2 CWC22 CXorf38 CXorf66 CYBB CYP11B1 CYP26B1 CYP4X1 CYTH1 CYTH3 DAB2IP DACH1 DACH2 DACT1 DAOA DAPK1 DAZAP2 DBNDD1 DCAF12L1 DCAF12L2 DCAF8L1 DCANP1 DCDC2 DCLK1 DCTN6 DDX10 DDX18 DDX53 DDX59 DECR2 DEFA5 DEFA6 DEFB129 DENND2A DENND2B DENND2D DEUP1 DGKK DGKQ DHRS4 DHX15 DIPK2A DIPK2B DKK2 DLG2 DLG5 DLGAP1 DLGAP4 DMAC1 DMD DMRT2 DMRTA2 DMTN DNAAF6 DNAH11 DNAH14 DNAH8 DNAJB6 DNAJB9 DNAJC13 DNAJC28 DNAJC7 DNM1L DNMT3B DOCK11 DOK5 DPF3 DPH5 DPP10 DPP6 DPYSL3 DQX1 DRD5 DSC3 DSEL DSTYK DTNBP1 DUSP10 DYNAP DYNC1H1 DYNLT3 DYRK1A DYSF EBF1 EBI3 EBLN2 ECI2 ECT2 EDDM3A EDDM3B EDIL3 EDN2 EDNRB EEIG1 EFCAB6 EFHD1 EFHD2 EFNA5 EFNB1 EFR3B EGFL6 EGLN3 EGR1 EGR3 EHD2 EIF3D EIF4EBP1 EIF4G3 ELAC1 ELF4 ELMO1 EMB EML6 EN1 ENGASE ENPP5 ENTHD1 ENTREP2 EPB41L2 EPB41L4B EPC2 EPHA2 EPHA3 EPHA5 EPHA7 EPHB1 EPOR ERBB4 ERCC6L ERCC6L2 ESRRB ESYT2 ESYT3 ETAA1 ETDB ETFA ETS2 ETV1 ETV5 EVI5 EVL EXD3 EXOC1L EXOC5 EXPH5 EXT1 EYA1 F9 FABP7 FAIM2 FAM107B FAM110B FAM120B FAM124B FAM135B FAM13C FAM167A FAM168A FAM178B FAM181B FAM47A FAM47B FAM47C FAM47E-STBD1 FAM50B FAM90A26 FAM9C FANCA FANCC FANCE FAR2 FAT1 FBH1 FBLN7 FBRSL1 FBXW11 FCAR FCHSD2 FERMT2 FEZ1 FEZ2 FGF1 FGF10 FGF13 FGF2 FGF4 FGF5 FGFRL1 FGGY FHIP1A FHIT FHL1 FHOD3 FIZ1 FJX1 FLNB FLNC FLT1 FMNL2 FMNL3 FMO4 FNBP1 FNDC3B FNDC9 FOLH1 FOXC1 FOXD1 FOXI3 FOXJ3 FOXK1 FOXN3 FOXO1 FOXP1 FOXP2 FOXS1 FRAS1 FRAT2 FRMD1 FRMD3 FRMD4A FRMD6 FRMPD4 FSD1L FSHR FST FSTL3 FTHL17 FUBP1 FUT9 FXYD4 FYRD1 FZD1 FZD5 FZD6 FZD9 G2E3 GAB4 GABRB3 GABRG2 GAD2 GADD45A GADD45B GAGE1 GALNT1 GALNT13 GALNT14 GALNT16 GALNT17 GALNT3 GALNT9 GAREM1 GARIN6 GAS1 GAS7 GBA3 GBE1 GBP6 GC GCA GCFC2 GCNT2 GCNT4 GDF10 GDF11 GDPD5 GEMIN8 GFPT1 GGACT GJA5 GK GK5 GKN2 GLB1L2 GLCCI1 GLCE GLG1 GLIPR1L2 GLRA2 GLT6D1 GLUD2 GLYATL2 GML GNA13 GNAI3 GNAL GNB1 GNG4 GNPTAB GNRH1 GNS GOLGA6L10 GP6 GPAT3 GPATCH8 GPC4 GPD2 GPHRA GPIHBP1 GPM6B GPR101 GPR119 GPR12 GPR149 GPR20 GPR34 GPR52 GPR82 GPR87 GPRASP3 GPX3 GPX7 GRAMD1B GREB1L GRHL2 GRIA2 GRIA3 GRIN3A GRIP1 GRIP2 GRM5 GRM8 GRWD1 GSE1 GSG1L GSR GSX1 GTF2A1 GTF2IRD1 GUCA1B GUCA1C GUCY2C GXYLT1 GZMH H2AC18 H2AP H3C6 HAO1 HAPSTR1 HBZ HCCS HCK HDAC9 HECTD4 HELLS HERC5 HERPUD2 HHAT HHIP HHLA1 HIC2 HIPK2 HM13 HMGB1 HMGB3 HMGCS1 HMX1 HOMER1 HOPX HOXB2 HOXB3 HOXD8 HPCAL1 HPCAL4 HPRT1 HRH2 HS3ST4 HS3ST5 HS6ST1 HSD17B3 HSD17B4 HSD17B6 HSPA2 HSPA4 HSPBAP1 HTR2C HTRA3 ICAM3 ID1 IDO1 IDO2 IDS IFFO2 IFI44 IFIT3 IFNGR1 IFRD1 IFT122 IFT22 IFT80 IGF1R IGFL1 IGSF1 IL12RB2 IL13RA1 IL13RA2 IL1R1 IL1RAPL1 IL20RA IL21R IL26 IL31RA IL34 IL36A IMMP2L IMPG1 INO80C INPP5F INPP5J INSYN2A INTS10 INTS6L INVS IP6K2 IQGAP1 IQGAP2 IQSEC2 IRAG1 IRAK1 IRAK1BP1 IRAK4 IRF2BP2 IRF5 IRX1 ISL1 ITGA6 ITGB1BP1 ITGB3 ITGB6 ITGBL1 ITPKB ITPRID1 ITSN1 IZUMO3 JADE1 JADE3 JAG1 JAM2 JAM3 JARID2 JMJD1C JPH2 JRK KAT2B KAT6B KAT7 KAZN KBTBD2 KCNA10 KCND2 KCNE4 KCNH2 KCNIP1 KCNIP4 KCNJ16 KCNJ3 KCNJ6 KCNK9 KCNMA1 KCNT1 KCNV1 KCNV2 KCTD16 KCTD20 KHDRBS3 KIAA0930 KICS2 KIF13A KIF3B KIF6 KITLG KLF13 KLHL11 KLHL13 KLHL29 KLHL30 KLHL32 KLHL4 KLKB1 KLLN KMT2C KMT5B KPNA1 KRABD4 L3MBTL3 LAMB1 LAMC1 LAMC3 LAMP1 LAMP5 LANCL3 LARGE1 LARGE2 LARS2 LATS2 LCLAT1 LDAH LDLRAD3 LDLRAD4 LEF1 LEPR LGALS9 LGSN LHFPL1 LHFPL3 LHX8 LILRA4 LILRA5 LIMCH1 LITAF LMNB1 LMNTD1 LMO1 LMOD3 LMTK2 LMX1A LMX1B LPCAT4 LPP LRATD1 LRGUK LRIG1 LRP1 LRP1B LRPPRC LRRC27 LRRC32 LRRC37A2 LRRC38 LRRC3B LRRC4C LRRC66 LRRC74A LRRC75A LRRN4 LRRTM4 LSG1 LSM8 LSMEM1 LTA4H LTBP1 LY6D LY6E LY6H LY6L LYAR LYNX1 LYPD2 LYPD6 LYPD6B LYRM1 LYRM9 M6PR MACF1 MACIR MACO1 MAD2L1 MAFA MAFB MAGEB1 MAGEB16 MAGEB2 MAGEE1 MAMLD1 MAN2A1 MAP2 MAP2K4 MAP2K5 MAP3K15 MAP4K3 MAP7D2 MAP7D3 MAPK10 MAPKAP1 MAST2 MAT2B MATN2 MBD3 MBIP MBL2 MBOAT2 MBTPS2 MC3R MCEE MCF2 MCTP1 MCUR1 MDGA1 MDH1 MDM4 MECOM MED17 MED18 MEF2C METRNL METTL16 METTL24 METTL4 METTL8 MEX3B MEX3C MFAP3 MGARP MGAT1 MGAT5 MGMT MID1 MID1IP1 MIEF1 MINAR2 MINDY3 MINDY4B MINPP1 MIPOL1 MKKS MMD MME MMEL1 MMGT1 MMP16 MMP17 MOB2 MOGAT1 MORC2 MORC3 MOS MOSPD1 MOSPD2 MPDZ MPHOSPH6 MPPE1 MPPED2 MPZL1 MRM3 MROH5 MRPL11 MRPL19 MRPL36 MRPS15 MRPS22 MRPS28 MRTFA MSANTD1 MSI2 MSL3 MSRA MTA3 MTHFD1 MTHFD1L MTM1 MTMR1 MTMR11 MTMR2 MTO1 MTREX MTRF1 MTUS1 MTUS2 MVB12A MYBPH MYBPHL MYH10 MYLK MYLK3 MYO16 MYO18A MYO1H MYO5C MYOF MYT1L MZT1 NAAA NACC2 NALF2 NANOGNB NAT10 NAT2 NAV2 NBAS NBPF20 NCAM1 NCF2 NCOA2 NCOA3 NCOA4 NCOA5 NCR1 NDST2 NDST4 NDUFAF5 NDUFB11 NDUFB9 NEB NEK6 NELL1 NELL2 NEURL3 NFATC1 NFATC3 NFE2L1 NFKB1 NHERF2 NHLRC3 NHS NHSL2 NINJ2 NIPAL2 NKRF NLGN1 NLK NLN NLRP12 NLRP2 NLRP7 NMBR NMD3 NMS NOG NOL4L NOTCH2NLC NPAS1 NPAS3 NPBWR1 NPFFR2 NPSR1 NPVF NPY NPY2R NR0B1 NR1D1 NR2E3 NR3C2 NR5A1 NRARP NREP NRF1 NRG1 NRG4 NRGN NRIP2 NRP2 NRXN3 NSD3 NSG1 NSMCE2 NSMCE3 NSUN3 NSUN6 NT5DC4 NTRK2 NUB1 NUCKS1 NXT1 NYAP2 NYX OCRL ODAD4 OFD1 OGDH OGDHL OLFM1 OLFM4 OLFML3 OPHN1 OPRM1 OR13A1 OR13C3 OR1E1 OR1F1 OR1M1 OR2B3 OR2W3 OR4C12 OR4F6 OR52K2 OR5H2 OR6B2 OSBP2 OSBPL8 OTC OTOS OTUD7A P2RX2 PABIR2 PABIR3 PABPC1L PABPC3 PACRG PACRGL PACSIN2 PAK3 PAK6 PALD1 PALLD PALMD PANK1 PANX1 PAPPA PAPPA2 PAPSS1 PAQR5 PARD6G PARP15 PARP8 PARVB PARVG PAWR PAXBP1 PBX3 PBX4 PCBD2 PCCA PCDH11X PCDH19 PCDHA3 PCDHB12 PCDHB15 PCGF3 PCGF5 PCLO PCNT PCOLCE2 PCP4 PDE10A PDE1C PDE3A PDE4D PDE7A PDGFC PDHA1 PDHB PDILT PDK1 PDLIM1 PDLIM5 PDRG1 PDXDC1 PDXK PDZD2 PEPD PEX5L PEX6 PFDN4 PGR PGS1 PHACTR3 PHEX PHF6 PHKA2 PHKG1 PHLDA1 PHLDA3 PHLPP1 PHTF1 PHTF2 PHYHIP PIAS2 PIGV PIK3CB PIN4 PIP5K1C PITPNM3 PKIB PKLR PKMYT1 PKNOX2 PKP2 PKP4 PLA2G3 PLAAT4 PLAAT5 PLAC1 PLAGL1 PLAGL2 PLB1 PLCXD1 PLCZ1 PLD2 PLD6 PLEK2 PLEKHG3 PLEKHG4B PLK2 PLP1 PLPP3 PLXDC2 PMAIP1 PNLDC1 PNOC POF1B POLR2J3 POLR3B POMGNT2 POTEA POTEC POTEE PPARGC1A PPFIBP1 PPFIBP2 PPIF PPM1B PPM1H PPM1K PPP1CC PPP1R12B PPP1R15A PPP1R9A PPP2R2C PPP2R3A PPP2R5A PPP3R1 PPP3R2 PPP4R3A PRAG1 PRAMEF12 PRDM1 PRDM2 PRDM5 PRDM8 PREX2 PRIM2 PRIMPOL PRKAG2 PRKAR2B PRKCA PRKCH PRKD3 PRKG2 PRMT2 PRMT7 PROSER1 PRPS2 PRR15 PRR16 PRR18 PRR23E PRR32 PRRG1 PRSS3 PSMB1 PSMG3 PTBP2 PTCH1 PTGIS PTGR3 PTH PTH1R PTK2 PTP4A1 PTPRF PTPRG PTPRM PUS10 PUS7L PVALB PXDN PXDNL PXMP4 R3HCC1 RAB12 RAB20 RAB21 RAB26 RAB30 RAB31 RAB32 RAB33A RAB39A RAB9A RABGEF1 RAD50 RADX RAET1E RAF1 RAG2 RAI2 RALBP1 RALYL RANBP9 RAP1GAP RAPGEF4 RAPGEF5 RAPSN RARB RASA3 RASAL2 RASD2 RASEF RASL10B RASSF2 RASSF3 RBFOX2 RBM10 RBM19 RBM46 RBMS1 RBMX RBMX2 RBMXL3 RCN1 RELT REP15 RERE RETREG1 RFX3 RGL1 RGN RGS18 RHBDF2 RHBDL3 RIMBP3 RIMS2 RIN2 RIN3 RINL RIPOR2 RLIM RNF112 RNF128 RNF130 RNF133 RNF148 ROBO1 RORA RP1L1 RP2 RPAP2 RPGR RPIA RPL26 RPL37A RPL39 RPRM RPS29 RPS4X RPS6KA2 RPS6KA3 RPS6KB1 RS1 RSU1 RTL4 RTL5 RTL8A RTL8B RTN4IP1 RTP1 RUNX1 RUNX1T1 RWDD2B RXRG S100A14 SACM1L SAFB SAGE1 SALL2 SAMD5 SAMHD1 SAP18 SASH1 SASH3 SATB1 SATB2 SAV1 SAXO6 SCAF11 SCAND3 SCAP SCARB1 SCGB2B2 SCGB3A2 SCLY SCML1 SCN5A SCN8A SCRG1 SDC1 SDC2 SDHA SDR42E1 SEMA3A SEMA3C SEMA3E SEPHS1 SEPTIN7 SERINC5 SERPINA1 SERPINB5 SERPINB8 SERPINI2 SESN3 SETDB1 SGCD SGK1 SGPP2 SH2D1A SH3D19 SH3GL2 SH3KBP1 SHISA6 SHISA9 SHROOM4 SHTN1 SIGLEC14 SIGLEC8 SIK3 SIL1 SIPA1L1 SIPA1L2 SKA1 SKAP1 SLAIN2 SLC14A1 SLC16A14 SLC16A2 SLC16A7 SLC1A3 SLC22A1 SLC22A16 SLC22A23 SLC22A6 SLC24A2 SLC25A14 SLC25A26 SLC25A4 SLC25A52 SLC27A4 SLC28A3 SLC2A1 SLC2A14 SLC2A9 SLC30A8 SLC35D4 SLC35F4 SLC38A11 SLC39A11 SLC43A3 SLC46A3 SLC4A8 SLC52A3 SLC5A8 SLC6A15 SLC7A13 SLC7A14 SLC7A3 SLC8A3 SLC8B1 SLC9A6 SLC9A7 SLCO3A1 SLIT3 SLITRK1 SLITRK2 SLMAP SLN SLURP1 SMAD3 SMAD6 SMAD7 SMARCA1 SMARCA2 SMARCD3 SMCO1 SMG7 SMG8 SMG9 SMIM10 SMIM10L2A SMIM18 SMIM30 SMNDC1 SMOC2 SMPX SMS SMYD2 SMYD3 SNCAIP SNED1 SNRPN SNX16 SOAT1 SOD2 SORBS1 SORCS1 SORCS2 SORL1 SOSTDC1 SOX21 SOX5 SOX8 SP3 SP4 SPACA6 SPACA9 SPAG9 SPANXN1 SPARC SPARCL1 SPART SPATA22 SPATA6L SPATS2L SPINK1 SPINK2 SPINK4 SPMIP2 SPMIP5 SPMIP7 SPON1 SPOPL SPP1 SPPL3 SPRY1 SPRY2 SPTB SPTSSA SRGAP2B SRGAP2C SRPX SSBP3 SSR4 SSTR1 ST6GALNAC5 ST8SIA4 STAG1 STAG2 STARD13 STEEP1 STH STING1 STK10 STK17B STK26 STK32B STMN2 STMND1 STRN STS STX18 SULF1 SULT2B1 SUN2 SUPT20HL1 SUSD3 SUSD6 SVEP1 SYCP2 SYCP3 SYK SYN3 SYNJ2 SYNM SYNPO SYT17 SYT4 SYT6 SYTL3 SYTL5 TAB3 TAC1 TACR3 TAF1 TANGO6 TANK TARS1 TASL TBC1D1 TBC1D20 TBC1D21 TBC1D22A TBC1D3I TBC1D5 TBL1X TBL1XR1 TBPL2 TBX20 TBX3 TCAIM TCEA1 TCEAL4 TCEANC TCERG1L TCF23 TCF4 TCF7L1 TCF7L2 TCIM TCL1A TECRL TEKT2 TENM1 TENM3 TERF1 TESPA1 TET2 TET3 TEX101 TEX13C TEX13D TEX15 TEX44 TFAP2B TFAP2D TFF3 TFPT TGIF1 TGIF2LX THADA THEM6 THOC2 THRAP3 THSD7B TIAM1 TIAM2 TIRAP TJP3 TK2 TLE3 TLL1 TLR4 TLX1 TLX3 TM4SF18 TM4SF4 TM9SF4 TMC7 TMCC1 TMEM100 TMEM114 TMEM121 TMEM131 TMEM132A TMEM151B TMEM158 TMEM17 TMEM176B TMEM200B TMEM200C TMEM204 TMEM235 TMEM242 TMEM260 TMEM35A TMEM40 TMEM47 TMEM64 TMEM67 TMEM71 TMEM98 TMOD1 TMSB4X TNC TNFRSF1A TNFRSF21 TNFRSF9 TNFSF14 TNFSF8 TNP1 TNR TNS4 TOM1L1 TOM1L2 TOMM40 TOP2B TOX3 TP63 TPD52 TPM3 TPO TPTEP2-CSNK1E TPX2 TRAK1 TRDN TRIB1 TRIL TRIM22 TRIM24 TRIM32 TRIM33 TRIM38 TRIM50 TRIM67 TRIP12 TRPA1 TRPC1 TRPM1 TRPM3 TRPV3 TSHZ2 TSN TSPAN14 TSPAN4 TSPAN7 TSPAN8 TSPAN9 TSPO TTC39B TTPA TUBB8 TUFM TUSC3 TWIST2 TWSG1 TXN2 TXNDC16 TXNDC8 TXNL4B UBALD2 UBASH3B UBE2E2 UBE2K UBE2NL UBE2R2 UBE2T UBE2W UBE3A UBE3D UBP1 UBQLN2 UBR2 UBR3 UBTD1 UFM1 UGP2 UMPS UNC5B UNC5D UQCRFS1 URGCP USP25 USP27X USP7 USP9X UTP14A VAPA VCL VCX3A VEPH1 VEZT VIPR2 VMA21 VPS41 VPS53 VSNL1 VSTM2L VSTM5 VWC2 VWC2L WASF2 WDFY4 WDPCP WDR11 WDR18 WDR44 WDR72 WFIKKN2 WFS1 WNT11 WSCD2 WT1 WWOX WWTR1 XIAP XK XKR4 XKR7 XPNPEP1 XPNPEP2 XPOT XYLT1 YBX1 YIPF6 YTHDF3 YWHAE YWHAZ YY2 ZBED1 ZBED11 ZBTB20 ZBTB40 ZBTB47 ZBTB7C ZC3H12C ZC3H18 ZC4H2 ZCCHC12 ZDHHC1 ZDHHC20 ZDHHC7 ZDHHC9 ZFAND3 ZFAND6 ZFAT ZFP14 ZFP28 ZFP41 ZFR2 ZIC3 ZMAT4 ZNF107 ZNF117 ZNF12 ZNF121 ZNF132 ZNF135 ZNF16 ZNF181 ZNF248 ZNF254 ZNF273 ZNF277 ZNF280C ZNF292 ZNF329 ZNF354C ZNF385B ZNF420 ZNF423 ZNF439 ZNF443 ZNF462 ZNF471 ZNF506 ZNF510 ZNF521 ZNF532 ZNF550 ZNF562 ZNF565 ZNF571 ZNF572 ZNF577 ZNF578 ZNF596 ZNF608 ZNF613 ZNF627 ZNF644 ZNF648 ZNF658 ZNF664-RFLNA ZNF678 ZNF680 ZNF696 ZNF730 ZNF736 ZNF75D ZNF777 ZNF791 ZNF814 ZNF827 ZNF85 ZNF878 ZNF883 ZNRF2 ZNRF4 ZP4 ZSCAN1 ZSCAN20 ZSCAN21 ZSCAN5C ZSWIM5 ZSWIM6 ZXDA ZYG11A ZZZ3

Column: NIHMS2125198-supplement-5.xlsx-S7_D_KO_H3K4me1_ChIP_seq-Unnamed_3
Genes (57): ACVR2A APLN ARHGAP6 ARHGEF6 ASB1 CBLL2 CCDC180 CCNB3 CLCN4 DDX53 DGKK DIPK2B DOCK11 FBRSL1 FGF13 FOXK1 FRMPD4 GNAZ GPIHBP1 GPM6B HCCS IL13RA1 IRAK4 LANCL3 LY6E LY6H LY6L MBTPS2 MC3R MID1 NCR1 NLK NRG3 OFD1 OR1M1 OTC PHACTR3 PHEX PUS7L RASAL3 RBM46 RTL8B S1PR3 SEC14L1 SHROOM4 SMPX STARD3NL STMND1 SYCP2 TAB3 TRDN TWIST2 ZFP41 ZMYM5 ZNF124 ZNF254 ZNF790

Column: NIHMS2125198-supplement-5.xlsx-S7_E_KO_H3K4me3_ChIP_seq-Unnamed_3
Genes (1189): AADACL3 AASS ABHD12B ABHD17B ABR ACRV1 ACSM6 ACTA1 ACTRT1 ADAM29 ADAMTS1 ADGRG2 ADGRL2 ADGRL4 ADORA2B ADRA1D AEBP2 AFF2 AGBL4 AGFG1 AGTR2 AHCYL2 AHSP AIFM1 AIRE AKAP13 AKAP7 AKR1C1 AKR1C3 ALCAM ALG10B ALOX5 ALPG ALPP ALX1 ALX4 AMDHD1 AMZ1 ANG ANGPT1 ANKDD1B ANKMY1 ANKRD17 ANKRD30B ANKRD30BL ANXA10 ANXA2R ANXA5 AP1S3 AP2A2 APBB2 APLN APP ARAF ARAP1 ARB2A ARFGEF1 ARHGAP12 ARHGAP32 ARHGAP6 ARHGEF6 ARL17B ARV1 ARX ASB9 ASCC3 ASMTL ASXL1 ATAD1 ATF7IP ATP11C ATRNL1 ATRX ATXN2 ATXN7L1 B3GLCT B4GALT5 BANK1 BCAR3 BCAT1 BCKDHB BCL11A BCL6B BCL9 BCOR BCORL1 BDNF BEND5 BEX3 BIRC3 BLOC1S6 BMP4 BMPR1A BMPR1B BOLA3 BRAF BRINP1 BTBD10 BTBD17 BTBD18 C12orf56 C14orf39 C16orf82 C17orf107 C1GALT1 C1GALT1C1L C1QTNF3 C1orf21 C4orf36 C5orf63 CAAP1 CACHD1 CACNA1A CACNA2D1 CACNA2D4 CACTIN CACUL1 CADM1 CADM2 CALD1 CAND2 CAPN13 CAPN2 CAPN6 CAPZA3 CARHSP1 CASP12 CASZ1 CATSPERG CAVIN1 CAVIN3 CBLB CBLL2 CBLN1 CCDC102B CCDC124 CCDC125 CCDC169 CCDC34 CCL26 CCM2L CCN2 CCNB3 CD163L1 CD177 CD19 CD34 CD40LG CD69 CD8A CD99L2 CDC14A CDC14B CDC42EP3 CDC50A CDCA2 CDH11 CDH8 CDK6 CDKAL1 CEACAM5 CEBPD CEBPG CECR2 CELF1 CELF5 CEP126 CER1 CERKL CFAP299 CFAP47 CFHR4 CFP CHD6 CHL1 CHM CHN1 CHRAC1 CHRM1 CHRNA7 CHST7 CIROZ CITED1 CKAP5 CKM CLCN5 CLEC3A CLEC4E CLECL1 CLIC3 CLIC4 CMYA5 CNKSR2 CNN3 CNNM2 CNPY1 CNTN1 COBL COL22A1 COL24A1 COL6A5 COLEC11 COMP COPS9 COX4I2 COX6A2 CPEB3 CPN1 CPNE8 CPXCR1 CPXM2 CR1L CR2 CRACDL CRIM1 CRYBG1 CRYBG3 CSMD1 CSNK1G3 CSTF2T CTCFL CTDSPL2 CTNNA2 CTNNB1 CTNND1 CTSC CTU1 CUL3 CUX1 CWC15 CXCL12 CXorf66 CYP2B6 CYRIA CYSRT1 DACH2 DAP DAPK1 DAZL DCAF12L1 DCDC2 DCDC2C DCP2 DCTN6 DDR2 DDX18 DDX53 DENND1B DENND2D DENND5A DGKG DGKK DHDDS DHRS7B DHX15 DIAPH2 DIO2 DIRAS3 DLGAP3 DLK2 DLX6 DMD DMRT2 DMRT3 DMRTA2 DMTN DNAH14 DNAH3 DNAH8 DNAJB5 DNAJB6 DNMT3B DOCK1 DOCK11 DOCK4 DPEP3 DPYSL3 DQX1 DRAP1 DTL DUSP16 DUSP29 DUSP6 DYNAP DYNC1I1 DYNC2I1 DYNLT3 DYRK1A E2F3 EBF1 EBF2 ECT2L EDIL3 EDNRB EFHD1 EFHD2 EFNB2 EGFL6 EIF3E EIF4G3 EIF4H ELAPOR2 ELAVL2 ELF4 EMP2 ENAH EOMES EPB41 EPB41L4B EPHA3 EPHA7 EPHB1 EPHB3 ERCC4 ESM1 ESPNL ESR2 ESYT2 ETFA ETV5 ETV6 FA2H FABP5 FADD FAM117A FAM117B FAM168A FAM221B FAM24B FAM47C FAM47E-STBD1 FAM90A26 FAM9C FANCC FAT1 FBLN7 FBRSL1 FBXL7 FBXL8 FBXO11 FBXO22 FBXO7 FBXW11 FDFT1 FER FGF13 FGF16 FGF17 FGF2 FGFR1 FGFR2 FGGY FHL1 FMN2 FMNL2 FNDC3A FNDC5 FOLH1 FOXC1 FOXK1 FOXK2 FOXN3 FOXP1 FRAS1 FRMD4A FRMPD4 FSTL5 FZD10 FZD9 G2E3 GABRA5 GABRA6 GABRG2 GADL1 GAL3ST1 GALK2 GALNT10 GALNT17 GALNT9 GAPDHS GATA4 GBE1 GCA GCNT2 GCNT4 GEMIN8 GFRA2 GFY GGT7 GJA1 GJA8 GK GLG1 GLRA2 GLYATL1 GMPR GNA13 GNA14 GNAZ GOLGB1 GOT2 GP6 GP9 GPAM GPBP1 GPC4 GPIHBP1 GPM6B GPR101 GPR143 GPR176 GPR3 GPR34 GPR82 GPRASP3 GPX4 GPX7 GRIA3 GRIA4 GRID2 GRIK3 GRIN2D GRPR GSC GSDMD H1-1 H2AC8 H2BC3 H3-7 H3C3 H4C1 H4C6 HAO1 HECTD4 HGD HIF3A HK1 HMGA1 HMGB3 HMX1 HNMT HOPX HORMAD2 HOXA10-HOXA9 HOXA3 HOXB1 HOXB2 HOXB3 HOXB7 HOXB8 HOXC10 HOXC5 HOXC8 HOXD10 HOXD3 HPRT1 HS2ST1 HS3ST2 HSD17B12 HTR2C HTR7 ICAM3 IER5L IFT122 IGF2 IGF2BP1 IGF2BP2 IGF2BP3 IGSF23 IHH IL13RA1 IL17C IL1RAPL1 IL2RA IL31RA IL34 IL6 INAFM1 INO80C INPP5A INPP5F INSM1 INTS10 IQGAP2 IRAK4 ISL1 ITGA6 ITGB2 ITGBL1 ITM2A IWS1 JADE1 JADE3 JAK1 JAKMIP3 JARID2 JHY JRK KANSL1 KCNK12 KCNK9 KCNV2 KCP KCTD17 KCTD18 KCTD3 KDM5B KDR KHDC1 KHDRBS2 KHDRBS3 KIF16B KIF1A KLF2 KLHL11 KLHL13 KLHL3 LACTBL1 LAMA2 LANCL3 LARGE1 LARP1 LCOR LEKR1 LGI2 LHFPL6 LHX3 LIN9 LMBRD1 LMNB2 LMO1 LOC102724594 LPAR1 LPP LRBA LRFN5 LRGUK LRIG1 LRIG3 LRP12 LRRC4C LRRC58 LRRC8B LRRN2 LRRN3 LRTM2 LSG1 LSM10 LUC7L2 LY6E LY6H LY6L LYNX1 LYRM1 LYVE1 MAGEB16 MAGEB17 MAJIN MAN2A1 MAN2B1 MAP2 MAP2K6 MAP3K15 MAP3K7 MAP3K9 MAP4 MAP4K4 MAP7D3 MAPK14 MAPKAP1 MARK1 MARK3 MAT2B MBD3 MBIP MBOAT1 MBTPS2 MC3R MCF2 MCF2L MCUR1 MDGA2 MDM4 MED13 MED18 MED30 MEGF10 MEIG1 MEX3B MFHAS1 MFSD6 MFSD8 MICU1 MID1 MKKS MKLN1 MKS1 MLLT1 MMEL1 MMGT1 MN1 MOK MOS MOSPD1 MPV17L2 MRPL1 MRPL33 MRPL52 MRPS10 MRTFA MSANTD1 MSL3 MSN MSRB3 MST1R MSX1 MSX2 MTA3 MTCL2 MTM1 MTMR1 MTMR3 MTO1 MTSS2 MUC22 MUC3A MYBPC2 MYCT1 MYH10 MYH11 MYH15 MYH2 MYL4 MYO1E MYT1L MZT1 N4BP1 NAA25 NAALADL2 NANOG NAP1L1 NAT14 NAT2 NCOA1 NCOA2 NCOA3 NCR1 NDUFB11 NEDD4L NET1 NEUROD6 NEUROG1 NFIA NFIB NFIX NHSL2 NKX1-1 NKX2-8 NKX3-1 NKX6-1 NLK NLRP2 NOL4L NPFFR2 NPTX1 NPY2R NR0B1 NR2E3 NR2F1 NR2F2 NRXN2 NRXN3 NT5C2 NTRK2 NUCKS1 NUP93 OCRL OGDHL OLFM2 OLFML3 ONECUT3 OPCML OPRD1 OR10G7 OR13H1 OR1E1 OR1M1 OR2T8 OR6X1 OSBPL8 OTOS OXCT2 PABIR3 PABPC4L PAH PAK1 PALM3 PANK2 PANX2 PAQR3 PARD3 PARD6G PAX5 PAX6 PBX1 PCCA PCCB PCDH19 PCDH7 PCDH9 PCDHB3 PCDHGA11 PCDHGA5 PCDHGA8 PCDHGC3 PCNX1 PCNX2 PDCD10 PDE12 PDE4B PDHA1 PDP1 PDRG1 PDX1 PDXDC1 PELI1 PENK PEX5L PGBD5 PGK2 PHACTR1 PHACTR3 PHEX PHF21A PHF6 PHKA2 PHLDB1 PHLDB2 PHLPP1 PI15 PIAS2 PIH1D1 PIK3CA PIM1 PIMREG PIN4 PIP4K2A PITX2 PIWIL4 PJA1 PKIB PKLR PLAC1 PLAGL1 PLCXD1 PLEKHG4B PLPP3 PLS3 PMAIP1 PODNL1 PODXL POLI POTEC POTEF POU3F2 PPARGC1A PPM1H PPM1K PPP1CC PPP1R17 PPP1R1B PPP1R3B PPP2R2A PPP2R2D PPP4R2 PRAP1 PRDM7 PREX1 PRICKLE1 PRKACG PRKAG2 PRKD3 PRNP PRODH PROP1 PRP4K PRPS2 PRR23E PRR32 PRRC1 PRRC2B PRRG1 PRSS3 PSAPL1 PSMD5 PSRC1 PTBP3 PTCH1 PTF1A PTH PTH1R PTN PTPN2 PTPRA PTPRD PTPRF PTPRG PTPRK PTPRQ PTPRS PXDNL PXMP4 QKI QSER1 QTGAL RAB33A RAB38 RAB9A RABGAP1L RAD50 RAD51B RAET1L RAI2 RAPSN RASA2 RASEF RBFOX2 RBM10 RBM25 RBM26 RBMX RBMX2 RBPJ RCL1 RD3L REPS1 RESF1 RETREG1 REV1 REXO1 RFTN2 RGMB RGPD1 RGS10 RGS16 RHBDD1 RHOH RHOQ RHOXF2B RIF1 RIMKLB RIMS2 RIPOR2 RIT2 RLIM RNF208 RNF38 ROPN1B ROR1 RP2 RPA3 RPA4 RPGR RPL22L1 RPL39L RPL3L RPRD2 RPS4X RPS6KA3 RRAS2 RRBP1 RSF1 RTL5 RTL8C RTN3 RTP1 RUMY3 RWDD2B RYBP S100Z S1PR3 SAMD11 SAMD5 SARNP SASH1 SCAF4 SCAND3 SCGB2B2 SCGB3A2 SCML2 SCNN1G SCRG1 SCRT1 SEC22B SEMA6B SEMA6D SENP8 SERBP1 SERINC5 SERPINI2 SETBP1 SETMAR SFMBT2 SGMS2 SH2B2 SH2D1A SH3KBP1 SHFL SHISA2 SHISA9 SHOX SHROOM2 SHROOM4 SHTN1 SIGLEC8 SIX2 SKA1 SKOR2 SLA2 SLC12A7 SLC14A1 SLC16A2 SLC16A7 SLC19A1 SLC1A3 SLC22A23 SLC25A14 SLC25A18 SLC25A19 SLC25A39 SLC28A3 SLC2A1 SLC2A14 SLC2A4RG SLC39A10 SLC39A14 SLC52A3 SLC71A2 SLC7A6 SLC9A6 SLC9A7 SLCO4C1 SLITRK1 SLURP1 SMAD7 SMARCA1 SMARCA2 SMG8 SMIM10 SMIM10L2A SMIM14 SMIM8 SMPDL3A SMPX SMS SNCG SNRPN SNTB1 SNX10 SOX15 SOX30 SOX5 SPART SPATS1 SPINK2 SPMIP9 SPRED2 SPTBN1 SRCIN1 SRMS SRPK2 SRPX SSH2 ST3GAL2 ST6GALNAC3 ST8SIA1 STAG2 STAT3 STK31 STMND1 STPG2 STX4 SULT1C4 SYCE1L SYCP2 SYNE2 SYNPR SYT11 SYT16 SYT4 TAB2 TAB3 TAF1 TAGLN TASL TBC1D16 TBC1D8B TBL1XR1 TBX4 TBX5 TCEAL5 TCEAL6 TCF12 TCF4 TCF7L2 TDRP TEK TENM1 TERF1 TET2 TEX101 TEX13C TEX13D TFAP2A TFAP2B TFAP2D TFDP3 TFPI TGFBR2 TGOLN2 THEM6 THOC2 TICRR TJP1 TJP2 TM4SF4 TM9SF4 TMCC1 TMEFF1 TMEM120A TMEM132D TMEM163 TMEM178B TMEM181 TMEM208 TMEM248 TMEM47 TMEM52 TMEM65 TMSB4X TMTC1 TMTC2 TNFRSF25 TNRC6B TNRC6C TNS4 TOMM40 TOX TOX3 TP53BP1 TPTEP2-CSNK1E TRDN TREH TRIM24 TRIM32 TRIM33 TRIM37 TRIM64B TRIM71 TRMT10C TRMT9B TRPC1 TRPC4 TRPC4AP TRPC7 TRPM2 TRPM3 TSGA10 TSPAN17 TSPAN6 TSPYL5 TTC6 TTYH3 TWIST2 TXLNG U2SURP UACA UBASH3B UBE2G1 UBE2T UBE2W UBR5 UGP2 UGT8 UNC79 UNCX USP25 USP27X USP28 USP29 USP32 USP7 USP9X UST UTP14A UVRAG VBP1 VCL VCX3B VIPR2 VPS8 VRK2 VRTN VSNL1 WAC WAPL WDPCP WDR44 WDR72 WNT6 XIAP XK XKR4 XKR6 XPNPEP1 XPNPEP2 XPO7 YIPF5 YWHAE ZBTB38 ZBTB40 ZBTB44 ZBTB7A ZBTB7B ZCCHC12 ZDHHC1 ZDHHC9 ZFAND3 ZFAND6 ZFHX3 ZFP28 ZFP41 ZFP57 ZFP90 ZFPM2 ZFR2 ZHX2 ZIC3 ZIC4 ZMAT4 ZMYM2 ZMYM5 ZNF124 ZNF132 ZNF18 ZNF184 ZNF217 ZNF248 ZNF254 ZNF280C ZNF292 ZNF326 ZNF43 ZNF439 ZNF462 ZNF469 ZNF471 ZNF486 ZNF496 ZNF506 ZNF532 ZNF540 ZNF562 ZNF564 ZNF572 ZNF578 ZNF592 ZNF596 ZNF608 ZNF638 ZNF648 ZNF667 ZNF681 ZNF710 ZNF711 ZNF717 ZNF726 ZNF730 ZNF736 ZNF75D ZNF79 ZNF83 ZNF85 ZNF852 ZNF883 ZNF90 ZPBP ZSCAN1 ZWINT

Column: NIHMS2125198-supplement-5.xlsx-S7_F_KO_H3K27Ac_ChIP_seq-Unnamed_3
Genes (109): ACTRT1 ALG10B APLN ATL3 ATP11C BCORL1 BLCAP BTBD19 C19orf84 CACNA1I CACNG8 CBLL2 CFD CFP CHST7 CNKSR2 CXCL5 CYBB DDX18 DGKK DMD DNAJC13 DOCK11 FAM9C FOXP1 FRMPD4 FTHL17 GAL3ST4 GK GPM6B GRIA3 HGD HTR2C HTR7 IFNGR2 IL1RAPL1 INPP5F IRAK4 JADE3 KLHL13 KLHL34 LSM10 LY6E MAGEB2 MAP7D3 MBTPS2 METTL8 MID1 MMP23B MOSPD1 NANS NCR1 NHSL2 NLRP2 NOL4L PHEX PHKA2 PIN4 PLAC1 PUS7L PXDNL RAB3A RAB9A RBMX RPS4X RPS6KA3 RTL5 RTP1 RWDD2B SH2D1A SH3KBP1 SHROOM4 SLA2 SLC25A14 SLC9A7 SMARCA1 SMPX SMS SRSF4 SSX2IP STAG2 TAB3 TEX13C TEX13D TFAP2C TMSB4X TRANK1 TRDN TSGA10 TSGA10IP UAP1L1 UBA1 UTP14A WDPCP WDR44 ZIC3 ZMYM5 ZNF135 ZNF248 ZNF254 ZNF280C ZNF311 ZNF471 ZNF491 ZNF501 ZNF563 ZNF736 ZNF774 ZSCAN1

Column: NIHMS2125198-supplement-5.xlsx-S7_G_KO_H3K27me3_ChIP_seq-Unnamed_3
Genes (36): A3GALT2 ABCG5 ACTA1 ADORA2B ALPP ARAP1 CELF5 COX6A2 CR1L DCDC2 DENND2D DNAH8 DUSP6 ERCC6L ETV4 HHIPL1 KCP LY6E MSANTD1 MST1R NKX1-1 OGDHL OR1E1 PKIB PKLR PODNL1 PROP1 PRSS3 RAET1L ROPN1B SCAND3 SPATS1 TCEAL6 TNRC18 TRPM2 TXNIP

Column: NIHMS2125198-supplement-5.xlsx-S7_H_56CAG_RNA_seq-Unnamed_5
Genes (87): ADAMTS5 ADGRG2 AGBL4 ALG10B ANKRD22 ANKRD30B ARHGAP31 ARHGEF6 BNC1 C3 CCDC177 CCDC68 CD177 CD70 CH25H CITED1 COL22A1 CR1L CRHBP CTSF CXCL5 DCC DDR2 DGKK DMP1 DNAJA4 DRD3 ENOX2 FAM135B FOXI2 FSTL5 GALNT9 GPM6B HLA-DQA1 IL13RA1 IL17C IRAK4 ISLR2 KCNE4 KCNK9 KHDRBS3 KLHL4 KLK14 LRRC61 LTB LY6E LYG1 LYNX1 MAMLD1 MAP3K13 MID1 MID1IP1 MOSPD1 MTM1 NDUFB11 NKX3-2 PF4 PHACTR3 PHEX PLSCR1 POTEC POTEE PRDM1 PUS7L PXMP4 RASAL3 RTL5 S100A6 S100Z SCG2 SEZ6L SHROOM4 SMS TCEAL5 THEM6 TM4SF1 TMEM47 TNFAIP6 TNFSF9 TWIST2 UTP14A VAV1 ZCCHC12 ZDHHC9 ZFP41 ZNF280B ZNF471
